Paper: PMC5069823
Source: Rummagene, which extracts columns of genes from supplementary tables. Genes are given as human symbols even where the study used another organism, and not in the table's order.

Column: 12943_2016_549_MOESM2_ESM.xlsx-Kovaleva_SuppTableS4_BMC_MolCan-Gene
Genes (46): IDH1, ATM, FLT3, MET, SMARCB1, KRAS, STK11, SMO, PTEN, KDR, CSF1R, PIK3CA, ERBB4, EGFR, RB1, SRC, PTPN11, GNA11, HRAS, FGFR2, JAK3, FGFR3, MLH1, CTNNB1, RET, KIT, ERBB2, GNAQ, NOTCH1, NPM1, SMAD4, AKT1, GNAS, FBXW7, ABL1, CDKN2A, HNF1A, ALK, VHL, PDGFRA, APC, BRAF, NRAS, CDH1, TP53, MPL

Column: 12943_2016_549_MOESM1_ESM.docx-2-Gene
Genes (5): KRAS, SMAD4, TP53, NRAS, PIK3CA
